Gene lists read by software from the paper's tables and supplementary files (Rummagene). Names were converted to human gene symbols, whatever the organism studied; row order is not kept.

Genes (23): CCL17, CCL2, CCL8, CCR10, CCR2, CCR7, CCRL2, CMTM2, CMTM3, CSF3, CXCL10, CXCL3, CXCL8, CXCL9, CXCR4, GPR31, HIF1A, IL18, MMP7, MYD88, NFKB1, SDF2, VHL
Column: 41419_2021_3853_MOESM7_ESM.docx-1-CXCL2
Caption: multiple liver cancer-related genes, CXCL1 was strongly induced by deficient SLC7A2 expression (Supplementary Table **S1**)  Supplementary Table S1

Genes (41): AIMP1, APLNR, BDNF, C5, C5AR1, C5AR2, CCL1, CCL13, CCL15, CCL16, CCL4, CCL7, CCR1, CCR3, CCR4, CCR5, CCR6, CCR8, CKLF, CMKLR1, CMTM4, CXCL11, CXCL12, CXCL13, CXCL6, CXCR3, CXCR6, CYFIP2, GDF5, HCAR1, IL13, IL16, IL1A, IL4, LTB4R, SLIT2, TLR2, TNF, TREM1, XCL1, XCR1
Column: 41419_2021_3853_MOESM7_ESM.docx-1-Chemokine_C-X-C_motif_Ligands
Caption: multiple liver cancer-related genes, CXCL1 was strongly induced by deficient SLC7A2 expression (Supplementary Table **S1**)  Supplementary Table S1

Paper: PMC8190073
